Source: Rummagene, which extracts columns of genes from supplementary tables. Genes are given as human symbols even where the study used another organism, and not in the table's order.

Genes (741): CXCL5, CD9, DPYSL3, FGD5, PPP2R1B, ZNF521, MMRN1, SPPL2A, OAS2, PLA2G4C, CREG1, BCHE, DHRS7, ADAMTS9, ARMCX2, ADGRA2, RAB29, NEDD4, PLSCR4, ZC3H12A, RGL2, IL6, RNASE1, CTSC, INSIG1, TTC13, MMRN2, RAC2, TMEM71, IL15, ITGB1, ATF5, TJP2, CXCL2, CEBPD, CITED2, ZFYVE26, HOXB8, EFNB1, ANXA5, CAV2, BMP2, RRAS2, DUSP3, LGALS3, NRCAM, MEF2C, TFRC, NOCT, LTA4H, POMGNT1, RELB, GIMAP8, AFF4, GAL, CHST1, CITED4, OCIAD2, SLC20A2, PLA2G4A, H4C12, FADS3, YIPF1, NOTCH4, SNX15, TRIM2, PRICKLE1, GIMAP5, NPAS2, ISG20, TAGLN2, CGNL1, MMP10, HERC6, SLC27A3, CRIM1, TMEM88, IFIT1, GNPDA1, GIMAP4, PTPRK, FXYD6, NFKB2, TMEM87B, EBI3, ANXA2, CPT1C, PCNX4, IL32, SCAMP5, GABARAPL2, DEPP1, CA8, PNPO, DOCK10, CTSK, L3MBTL3, CLEC14A, GIMAP1, ITGAV, SSBP2, MT2A, OSBPL10, MYLIP, TSHZ1, LMO4, CDK2AP2, SEMA3G, ADORA2B, KCNJ2, LAMC2, C1orf53, NAV2, CROT, VAT1L, DIPK1B, COXFA4L3, PLAUR, S100A3, IFI30, CYB5R2, HHIP, NRG1, CCND2, RRAS, IL7R, LYVE1, SOD2, TXNIP, ACOX2, SNRK, WASF3, DCTPP1, CYYR1, TSC22D1, LPAR6, HDGF, RNF149, EVA1A, GNA13, SNCG, RGS5, SLC2A6, ASGR1, ST6GAL1, ABCA6, CTBS, SQSTM1, MGLL, SLC39A6, SERPIND1, C5orf15, MAPK13, PARP9, CDCA7L, DEAF1, ALPL, FSTL3, BCL6, ADGRG6, SRF, PSME2, PATL1, GATD3, FREM1, INTS3, ACSM3, PICALM, COLEC12, PPP2R5A, TNFRSF9, KCTD12, TULP4, ADAR, ERO1A, CNTNAP1, EPB41L3, RGS16, ME3, SSR3, RNF145, RAB23, PMP22, IFIH1, SHISA2, HOXA9, HARS1, SERPINH1, IRAK2, CSF2, ZSCAN31, PLEKHG1, EPSTI1, CCN2, TNIP2, XBP1, PODXL2, MARCKSL1, PAPPA, CAVIN3, CCL20, LAMP2, PNMA1, CCNC, TICAM1, GCHFR, ARHGEF17, NPTX2, PIEZO2, VEGFC, ATF3, F2RL1, CMTM8, ENG, TPM3, GADL1, IL18R1, NOS3, TAX1BP3, LTB, TGM2, TRIB2, NRGN, C14orf132, MITD1, FAM162A, TAP2, CSF3, FOXF1, UBD, RSAD2, TPM1, TPST2, RANGAP1, LRIG3, ITGA1, TNFRSF14, WWC1, LCP1, THYN1, FLRT3, MAMDC2, STARD10, MYO5C, BHLHE40, DUSP4, MAP2K6, MT1G, CCM2L, DACH1, GJA4, PELI2, NAV3, GBA2, ABTB3, BCL6B, CXCL10, CMTM4, CD70, SELE, SLC15A3, ATP6V1B2, CD55, PECAM1, SDHAF3, TNFRSF1B, MICB, HEY1, MYH10, LAMP3, UBE2L6, CABLES1, DROSHA, NME1, A2M, TSPAN18, NIBAN1, STX11, GSK3B, HES1, CDH11, PITPNM1, ARHGAP18, RAB3IL1, SQOR, CD200, NRIP1, ENC1, SAMD4A, SLC1A1, TRIM47, TMEM200A, GIMAP6, CD83, CAMK2N1, ABCF1, MX1, ALDH7A1, STOM, CXCL1, LEPROTL1, TCIM, KLHL13, CAB39, ESAM, SERPINE1, SSH2, RNF19A, EMP3, KCNMB4, DIO2, PDLIM5, JAG1, CTHRC1, MTMR11, RHBDF2, CBR3, SELENOM, EMCN, RNF115, STARD8, ANKS1A, PODXL, SOX18, IFI35, C3orf52, ADM, SPAG9, RNF144B, UBR4, ARHGAP28, MAP3K8, TRIM22, RELN, POU2F2, MS4A6A, OPTN, TINF2, LDLR, GPR137, CDK5, KCNF1, SCG5, CSTB, STAT1, CTSS, LUM, IGF2, COX17, ARHGEF16, ARHGEF7, KCNMB1, CXADR, NUAK2, CLEC2D, MID1, GALNT18, IRF1, SH2B3, MECOM, FYN, CLDN11, ATP6V0E2, PSMB8, CLDN1, ENOSF1, AFF3, CCL5, PAQR3, PYCARD, IFIT3, TNFAIP2, CDV3, LXN, GULP1, ACSL3, XAF1, SULF1, RHOBTB3, DUSP23, ADAM9, LRP5, ELAPOR2, PHF11, CXCL11, DIS3L, ATL3, DAPK1, SLC17A5, SLC30A3, P4HA2, NMU, RHOQ, PHGDH, LHX6, SIPA1L2, KIT, RFLNA, FBN2, ARHGAP27, CXCL6, TSPAN6, SNX5, GMFB, IRF7, SPTSSA, FKBP1A, MANSC1, SLC20A1, CPXM1, SLC22A23, HDAC9, ADGRL2, EML4, SH3PXD2A, RAB13, LAMC1, HEY2, KLRG1, ITM2C, ABCA3, GMFG, OLAH, ETS2, GLIPR2, EPAS1, RGS3, TGFBI, STX2, USP18, HSD17B2, CLDN14, TNC, PCDH19, SDC4, F2RL2, RCN1, GLT8D2, GPR37, HELZ2, CTNS, ERLIN2, CXCL8, STK4, TRAF1, ANXA2R, SKP2, LIMCH1, MGP, TMEM35A, PILRB, QPCT, ALDH1A1, ITGA10, CYSTM1, HERC5, TNS3, DYSF, ERMP1, SMIM14, RCAN1, GIMAP7, PIM3, PIR, GFPT2, MRPL22, SQLE, MAGED1, HCFC1R1, DENND2B, NNMT, TNFAIP1, EMP1, FYTTD1, TMEM37, LMBR1, SNCAIP, AKAP12, LYN, DDIAS, RHOJ, GGH, ICAM1, TMEM217, RAB3B, APBA3, PAPLN, PPM1F, PLTP, ITM2A, MT1A, SCHIP1, P2RX4, NFKBIA, ABLIM1, PCDH10, SGK1, UGCG, AIF1L, OAS3, MYL9, JAM2, PDGFC, LDB2, MAP4K4, PDGFD, FCRLA, RND1, DNAJA1, TMEM163, CDC42, GABBR2, PLIN2, TBC1D4, TAGLN, PTX3, NFKB1, SELENOT, MRPL24, MT1X, PPA2, SYNGR3, COL4A5, FAM8A1, PTPRM, EIF2B2, APOL3, CDK6, FAM110A, C1QTNF5, PALD1, VCAN, CPA3, PCDH12, TECR, SAMD9L, VAMP5, CHST15, HBEGF, EFNA1, PPP2R2A, ATP2B4, MSX1, PARP14, H3-3B, HLA-E, PSMB10, CTDSPL, ATP1B1, EFNB2, PSTPIP2, STAP2, IL1A, SLC25A24, RARB, HS6ST2, SLC31A2, FAM241A, CD69, H2BC12L, IGFBP2, HLA-B, BGN, PCYOX1L, NAXE, TBC1D8, RPS23, ASF1A, TNFSF15, NFKBIE, IFI44L, TMEM263, LYPD6, GAMT, LPXN, TMEM14C, PRKAG2, C6orf58, PRKCD, LITAF, AKIP1, GLIPR1, MSMO1, MGST2, SULF2, ART4, SLC41A1, LRRFIP2, RAB31, KYNU, LMO2, ANGPTL2, GFOD1, PLEKHB2, SNAP23, MPZL1, RUNX1, STAB1, SP110, CASP1, ARMCX1, EXOC6, ICOSLG, IGFBP4, DTX3L, CSPG5, PDLIM4, SLC7A7, APOLD1, TNFAIP3, IFITM1, TFPI, KLHL36, ST3GAL5, AKR1C3, S100A11, MGMT, ANGPT2, HLA-F, ENKUR, GASK1B, HOPX, IL4I1, FCGRT, ABR, SLC7A2, OLFML2A, HNRNPA3, EDN1, MAT2B, MBNL2, TNFAIP6, NFIA, GNG5, FUT4, LAMB3, TAPBP, SLC11A2, TNIP3, SLC12A2, WTAP, PIK3IP1, SLC22A17, PREX1, NFKBIZ, LRATD2, RCSD1, DGLUCY, KLHL21, TAP1, GDF3, SMARCA2, PROCR, ST8SIA4, VPS37C, ACAD11, MCL1, TNFRSF11B, GBP1, ICAM2, ST6GALNAC3, H2BC12, RNF144A, VNN1, BTN2A2, GLRX, MAFB, GBP4, MMD, PRKCH, HOXD1, BTBD1, C1QTNF6, NISCH, EMILIN2, CPE, COTL1, ECI2, SLC45A3, DSE, NSG1, DYRK3, CD99L2, FRMD6, PDCD1LG2, LRRC1, RIPK2, KRT18, UBE2E2, IL1B, AXL, CRACR2B, CD44, DCBLD2, AXIN2, BIRC2, TSPAN13, WFS1, FILIP1, PSME1, C12orf57, TUBB4B, IKBKE, SLC49A4, CCL2, ZNF467, MAF, CHST7, PLVAP, INTS10, TNIP1, MVP, FAM124B, EPHB1, TAPBPL, IFNGR2, FERMT3, PRXL2A, ZNF185, CLEC11A, MFNG, LDHB, SNX8, EFCAB14, PTGS2, EHD1, COL25A1, KLHL3, DNAJB4, RRAGC, LASP1, KCNN2, PIK3CD, BMP4, RCN3, BIRC3, TUBA1C, TNFSF10, CX3CL1, TNFSF18, OAS1
Column: 1471-2164-13-453-S1.xlsx-siC_T-siC_U-Symbol

Genes (819): LIMCH1, C14orf132, CKS1B, DNAJA1, PARP9, BTG2, CYB5R2, IL32, GPR137, FRMD3, CASZ1, UCK2, TRIM56, MN1, IFIH1, MCTP1, TAP1, FILIP1, TTK, POU2F2, SLC12A2, TNFSF18, ESAM, LXN, FERMT3, RANGAP1, STX11, PARPBP, SIPA1L2, DLGAP5, CITED4, CFB, IFI35, ADAMTS18, ABCF1, POMGNT1, KIF20A, CXADR, KLF2, MT1G, PPP2R2A, ICOSLG, SLC2A6, MMRN1, MEIS2, FANCD2, PDCD1LG2, CCL20, EMILIN2, PATL1, MRAP2, BHLHE40, CASP1, BPGM, C6orf58, CDH2, P2RX4, ABR, GJA4, CTNNBIP1, PROS1, ARHGAP27, TUBB2B, CROT, SLC7A7, FNBP1L, KIF20B, TRIM47, PRPSAP1, DIPK2B, TSHZ1, RPS29, ATF3, CD44, DUSP14, ADM, PRKCH, COLGALT1, ATOSA, SLC16A9, PON2, MXD3, HPCAL1, EMG1, NNAT, ST3GAL5, OAS3, ACSL1, OAF, NFKBIB, DSE, SGK1, ANLN, SCN1B, DUT, ACOX2, DHRS7, GP1BB, ZFAND2A, SACK1D, ZSCAN16, KAT2B, SYDE1, FKBP2, SP110, CDK2AP2, LRIG3, MECOM, MTMR11, GAMT, HOXB7, CBS, RASD1, PAPPA, SAT1, TCN2, TMEM106C, GBA2, CAVIN3, CKAP2, SHE, CSRP2, CDK6, KIT, JAM2, CARHSP1, KCNAB1, HECW2, EEF1A2, TNIP3, IPO11, MAP3K8, PDGFC, NUAK1, AURKB, IL17D, ZNF521, MFNG, OCIAD2, RGL2, LAMB3, CTSK, GFOD1, CCND2, TECR, CDC42EP2, EIF2B2, CKAP2L, PDLIM4, CYB5A, ACKR3, MTMR14, C1QTNF5, SYNGR3, CYYR1, ARSJ, FGD5, TINAGL1, PPTC7, SDC4, ANGPT2, MX1, F2RL1, EBF3, TCIM, BMP2, A2M, HLA-A, CDK19, CXCL2, PARP12, MGAT4A, PFN1, C6orf141, PALD1, TSPAN9, FTH1, IL18R1, FAM124B, MEF2C, CCL5, RAD51AP1, CDCA7L, TSPAN18, NCAPG, GSTT1, NOCT, LMO2, LSS, ABCG1, CENPF, APBA3, TAPBP, KCTD12, ITGAV, PPM1F, NFKB2, ATL3, ADAMTS4, MTHFD2, SH3BGRL2, LRRC8C, TTC27, MGST2, MAP4K4, CDCA3, TXNIP, HIP1R, FAM43A, IGFBP4, TMOD1, MCL1, SOD2, RGS5, F2RL2, BCL6, HMGB2, INPP1, MITD1, CD70, ECI2, RRM1, ZNF362, ERMP1, NUAK2, ISG20, ST6GAL1, TSPAN12, ITGA10, DENND2B, PPA2, APOLD1, STC2, STAP2, TYMS, AKR1C3, PPP1R16B, NIBAN1, YIPF5, C2CD4B, CX3CL1, HDAC9, CALCRL, FAM110A, IL15RA, SLC7A5, MAMDC2, TMEM245, TK1, SASH1, FAM117B, PELI2, WTAP, STAT5A, AK3, INSIG1, EBI3, ANKS1A, RHBDF2, TPX2, BUB1B, ADGRL2, XAF1, BIRC2, CD302, CEBPD, PPID, BCAR1, FBN2, DTX3L, GIMAP5, MAFB, ELK3, IL15, IER5, PCK2, BTG3, IL4I1, CXCL6, B3GNT6, LPAR6, SLC15A3, SLC25A23, DIS3L, MERTK, TNFRSF1B, TNFRSF11B, TAP2, KLF9, CITED2, MGP, TANK, FDXR, IQGAP3, NRP1, CAV1, IGFBP2, HSD17B2, NKX3-1, CDCA8, NAXE, TSPAN15, GIMAP6, LHX6, CLEC14A, PIMREG, TRIM22, TMEM59, HBEGF, SCARB2, PGM3, PECAM1, IRF1, UGCG, THYN1, PTPRK, DAPK1, ACSL5, MAT2B, BUB1, RCN2, AP1S2, KCNJ2, PTTG1, ADARB1, LDB2, RFC5, CCL2, MIS18BP1, TSPAN5, ABLIM1, LYN, MANSC1, CEBPB, CEP55, ZDHHC13, C12orf57, CSF2, PARP14, LRRC32, MMP11, TSPAN6, PHF11, PLVAP, MAD2L1, NSDHL, HELZ2, LRP5, INKA1, PRC1, CD69, SEC23B, PHF19, SLC7A11, ANTXR1, FLRT3, TPM1, RNF144A, ALDH1A1, CDCA2, GASK1B, RUNX1T1, COXFA4L3, USB1, SPAG5, CCDC102A, BMX, EFNB2, BCHE, MMD, FAM89A, KIF2C, PRUNE2, LYPD6, TAPBPL, LRRC20, IFNGR1, FLNC, IKBKE, CTNNAL1, SLCO4A1, S100A11, CTNS, GCNT1, TMEM88, CCNB2, KIF11, TNFAIP3, S100A10, H2BC12, EFEMP1, PTRH1, CYP1A1, IFI30, IGF2R, HDGF, BIRC3, GFPT2, PANX1, GLT8D2, BMP4, ARHGAP18, ART4, TNFRSF21, CAV2, APOL3, PPP2R1B, NTN4, SCARA3, GPR68, EPSTI1, TGM2, ACER3, CARD10, PRKCE, ZNF395, TGFBRAP1, SBNO2, TMEM200A, MPZL1, SPAG9, CCNB1, PTGS2, IER3, TIFA, PDXK, SMC4, RIPK2, RAB3C, SAMD14, HOPX, SLC30A3, PRXL2A, RASSF2, IRF7, CGNL1, CA8, GBP1, CDKN1B, ANGPTL2, PLGRKT, VEGFC, GNG5, CXCL10, SNRK, HOXA5, CCDC178, GAL, OSBPL10, LMBR1, DOCK10, WARS1, IL4R, SOX18, ATP2B4, TNIP2, ZNF467, CCDC34, SKP2, SPPL2A, NAV2, ATP6V1B2, UCHL1, TACC3, CAVIN2, BTBD2, PCDH19, GBP5, MYO5C, CDC20, PTGR1, NREP, NXN, SLC37A1, DUSP4, FLOT2, PAPLN, MYLIP, CTSS, TNFRSF9, RNASE1, ITGA1, CAVIN1, MYOF, GLRX, SPC25, ITPRID2, ARHGEF3, EDNRB, AIF1L, ADIRF, CXCL8, HOXB9, PIK3CD, MYH10, CCDC25, LAMC2, CCDC106, ASGR1, NFIA, PRKCD, FAM8A1, VCAM1, PTX3, SELE, PCDH7, RELB, GRB10, SLC31A2, LRMDA, FAM107B, GIMAP7, CCM2L, NCAPD2, CSPG5, APLN, PDGFB, SMAD3, TMEM154, SLC5A6, CNKSR3, TRAF1, CXCL5, GGH, ASPM, MAF, COX17, NUSAP1, UBE2Z, SQOR, RAC2, PSME2, TSC22D1, TNFAIP1, ZC3H12A, ATF5, DACH1, TOP2A, MYRIP, UBD, PCYOX1, NAV3, PLA2G4C, PCLAF, JAG1, SLC11A2, CLDN1, NRGN, CUTA, ADGRF5, JAM3, IL6, DNAJA4, HOXB8, SELENOM, CXCL1, RNF121, PHACTR2, PLK4, CCL14, MGMT, PPP2R5A, RCAN1, TRIB2, PROCR, MAFF, RFLNA, ADAR, OAS2, PLTP, ENSA, IFI27, ADM2, IRAK2, RUNX1, KIF23, CHSY3, ICAM1, SEMA6B, CTHRC1, CDH11, TBC1D8, BTN2A2, SMARCA2, CTSC, MT1X, FOXO1, UBTD1, S100A3, UBE2C, MARCKSL1, CHST15, GPD1L, ARL6IP1, DEPDC1, ASNS, VPS37A, PRICKLE1, MT1A, HYAL2, FHL2, SAMD4A, ENG, PTPRM, ERGIC1, EMP1, MTUS1, CAMK2N1, TRIM21, MPZL2, FHL1, NRIP1, BTG1, PITPNM1, COL4A5, NFIB, COLEC12, CXCL11, TMEM37, HLA-B, SLC7A2, ITGA3, TGFBI, P4HA2, NAA38, KLHL3, PGF, SLC7A14, STMN1, MSMO1, PSMA6, PPM1D, SLC41A1, RPL13A, KCNN2, RARA, CNTNAP1, DHCR7, PHLDA2, ADGRG6, TGFBR3, SLC33A1, TFPI, SOX7, GCHFR, EGR1, CRACR2B, RHOB, NRROS, CSNK2A2, GDF3, ATP1B1, LTA4H, RPS23, TPK1, HOXA9, TRAM2, PLA2G4A, NFKBIZ, H4C3, ANXA2R, GLS, LPXN, RND1, ELL2, ANO9, HADH, FLOT1, ZNFX1, RHOJ, LRATD2, BGN, TTC13, TCEA2, MSX1, FBXO5, TUT7, CENPA, LITAF, C1orf115, CAB39, TNIP1, SLC41A2, RGS4, WBP2, PIR, DCBLD2, ARHGEF16, DPYSL3, CDKN3, HCFC1R1, H2AZ1, CENPE, IFI44L, TNFAIP2, QPCT, TNFRSF19, TMEM47, CLEC1A, TMEM217, CDV3, INPP5D, SH2B3, PDLIM5, RRM2, ARHGAP28, HOXD1, FAM241A, HERC6, ETS1, TICAM1, NFKB1, EFNB1, TPST1, CCNA2, KRT18, CYFIP2, NOS3, MALL, AHNAK, BASP1, MMP10, WFS1, IFNGR2, RRAGB, DYSF, AKIP1, SGPL1, STARD10, FUT4, TAGLN2, PSMB8, NPC1, CABLES1, ANAPC13, NFE2L1, ST13, SERPINE1, CLDN14, ENKUR, LMO4, MMRN2, GIMAP8, AURKA, NFKBIA, SLC25A37, SQSTM1, CTDSPL, GIMAP4, PHLDA1, NDC80, PBK, GBP4, SPTAN1, CDCA5, SLCO2A1, VPS37C, RCN3, NRCAM, MID1, GIMAP1, PSTPIP2, DNAJB4, CHST1, DHRS3, EFNA1, EMCN, HOXA10, NABP1, PODXL, TNS3, RNF149, C17orf58, LRRC1, PYCARD, NNMT, ETFB, HLA-F, HMMR, GPSM2, MT2A, IL1A, DTNA, LTB, CLTB, ADGRA2, ICAM2, EGFL7, TBX1, UBE2L6, FSTL3, PSMB10, CBR3, SERPINB8, NCOA7, HMGCS1, RGS2, TNC, SH3BP4, OPTN, CHST7, RELN, KYNU, TRIP13, FCGRT, EPHX4, NFKBIE, THEM6, ABCA1, ATP6V0E2, PSME1, LIPG, TM4SF18, TFPI2, EVA1A, DESI1, GLCE, ASF1A, PAQR3
Column: 1471-2164-13-453-S1.xlsx-siP_T-siP_U-Symbol

Genes (156): IKBKE, ADM, RGS16, MERTK, SCARA3, CDK19, TRIP13, FLRT3, RFLNA, SLC7A14, SPAG5, CCNB2, PIMREG, FANCD2, ICAM1, INTS3, AK3, CCNB1, KIF23, RAD51AP1, FREM1, HEY1, NUSAP1, CTHRC1, PLK4, NCAPG, RGS4, TUBB2B, DESI1, PTGS2, ELL2, CPA3, LIPG, APLN, AIF1L, DTNA, IFI30, CENPE, DEPDC1, IL18R1, PBK, DHRS3, PARPBP, MYO5C, SLC7A2, IL1A, CDC20, SOX18, CEP55, PANX1, UBE2C, F2RL1, LTB, ADGRF5, RIPK2, SELE, PRKCH, LAMB3, TAGLN, SLC7A11, CDCA8, KIF20B, UBD, SOD2, SPC25, CDCA3, CENPF, FAM43A, CX3CL1, RCAN1, IQGAP3, MPZL2, TTC27, MYRIP, RNASE1, SMC4, MAMDC2, MMRN1, AURKB, TFRC, FHL2, FAM89A, COXFA4L3, SLC17A5, STAB1, SAT1, BUB1, NFAT5, CCNA2, SQOR, PHGDH, CEBPD, ABCG1, CXADR, SLCO2A1, SACK1D, KIF20A, YIPF1, NDC80, SLC30A3, ANLN, GPD1L, ANXA2R, MALL, NIBAN1, DUSP4, CPXM1, GLDC, ADAMTS9, ACKR3, CENPA, GGH, LHX6, CKAP2L, HMMR, ASPM, AURKA, TTK, GBP4, PCK2, PAPLN, EMCN, MS4A6A, KIF11, EDNRB, ASNS, GALNT18, NPTX2, TMEM106C, FAM124B, PHACTR2, KCNAB1, C6orf58, TOP2A, TNFAIP3, ADM2, CDKN3, FBXO5, MRAP2, NCAPD2, BMP4, NUAK1, FLOT1, EPHX4, IL1B, IRAK2, EVA1A, ADAMTS18, C2CD4B, PRC1, TBC1D7, DLGAP5, TSPAN5, TNFRSF21, RND1, CCDC178
Column: 1471-2164-13-453-S1.xlsx-siPxT-Symbol

Genes (53): ATP5MC2, ZSCAN9, RFLNA, POLE, HLA-B, MSRB3, ESYT1, ZNF664, HLA-G, MFF, CDK2, DENR, CAB39, SLC61A1, FKBP11, BLOC1S1, BLCAP, ATG16L1, CTDSP2, TRIM38, TPX2, EEF1AKMT3, TAPBP, TROAP, SHMT2, HTR2B, CDK4, DOCK10, HLA-A, STX2, TMEM106C, HSPA1B, ACSL3, SACK1D, MLEC, HLA-F, PRR3, TARBP2, CFB, NOTCH4, RPLP0, MAPK13, H2BC5, ITM2C, HLA-C, PXMP2, STAT6, H4C12, TGM2, LTB, KRT7, PLAGL2, SLC16A14
Column: 1471-2164-13-453.nxml--Genes_in_region_and_fold_change

Paper: PMC3542097 (part 2 of 2)
